Gene lists read by software from the paper's tables and supplementary files (Rummagene). Names were converted to human gene symbols, whatever the organism studied; row order is not kept.

Genes (62): APOBEC3A APOBEC3B CCL5 CCND1 CCR7 CD14 CD163 CD1C CD27 CD274 CD276 CD28 CD3E CD4 CD80 CD86 CD8A CDH1 CMKLR1 CTLA4 CXCL10 CXCL8 CXCL9 CXCR6 FOXP3 FUT4 GZMA GZMB HAVCR2 ICOS ICOSLG IDO1 IFNG IL10 IL1B IL3RA IL6 ITGAM ITGAX LAG3 MKI67 MMP1 MMP9 MS4A1 NKG7 PDCD1 PDCD1LG2 PDGFRB STAT1 TGFB1 TIGIT TLR2 TLR4 TNF TNFRSF18 TNFRSF4 TNFRSF9 TNFSF18 TNFSF4 TNFSF9 TPX2 VIM
Column: 41598_2021_86816_MOESM2_ESM.docx-0-Name
Caption: the oligonucleotide hybridization primers and the average Ct value are shown in Suppl. Table **1**  Supplementary Table S1

Paper: PMC8041800
